Source: Rummagene, which extracts columns of genes from supplementary tables. Genes are given as human symbols even where the study used another organism, and not in the table's order.

Genes (40): AIRE ASPA BAP1 BRCA1 BRCA2 CALM1 CARD11 CBS CHEK2 CRX DDX3X F9 FKRP GCK HMBS HRAS INSR JAG1 KCNE1 KCNH2 KRAS MAPK1 MET MLH1 MSH2 MTHFR MUTYH OTC PAX6 PPARG PRKN PSAT1 PTEN SNCA SOD1 STK11 TARDBP TP53 TPK1 VHL
Column: 41467_2026_77211_MOESM3_ESM.xlsx-Supplementary_Data_1-Gene; 41467_2026_77211_MOESM7_ESM.xlsx-Supplementary_Data_5-Gene; 41467_2026_77211_MOESM8_ESM.xlsx-Supplementary_Data_6-Gene; 41467_2026_77211_MOESM9_ESM.xlsx-Supplementary_Data_7-Gene; 41467_2026_77211_MOESM10_ESM.xlsx-Supplementary_Data_8-Gene; and 3 more

Genes (18): ASPA BRCA1 CARD11 CBS CHEK2 F9 HRAS INSR KCNE1 KRAS MET MLH1 MTHFR PAX6 PTEN SNCA SOD1 TP53
Column: 41467_2026_77211_MOESM5_ESM.xlsx-Supplementary_Data_3-Gene

Paper: PMC13620131
